Paper: PMC11664238
Gene lists read by software from the paper's tables and supplementary files (Rummagene). Names were converted to human gene symbols, whatever the organism studied; row order is not kept.

Column: CAM4-13-e70506-s001.xlsx-TableS2-Unnamed_1
Genes (26): ALKBH5, CBLL1, ELAVL1, FMR1, FTO, HNRNPA2B1, HNRNPC, IGF2BP1, IGF2BP2, IGF2BP3, LRPPRC, METTL14, METTL16, METTL3, METTL5, RBM15, RBM15B, VIRMA, WTAP, YTHDC1, YTHDC2, YTHDF1, YTHDF2, YTHDF3, ZC3H13, ZNF217

Column: CAM4-13-e70506-s001.xlsx-TableS4-Table_S4_The_cluster-specific_marker_genes_derived_from_the_TCGA-BLCA_cohort
Genes (95): ADAP2, ADCY7, ADD2, ADGRG2, AFAP1, AMZ1, AP2A2, ARID3A, ASAP1, ATP6V1B1, ATP8B2, B4GALNT1, BIN1, C12orf75, CDCA5, CHST11, CHST13, CHST3, CLIC4, CTSV, CYP26B1, DBF4B, DEPDC7, DLL3, DLX1, DLX2, DSCC1, FOXC2, FOXL2, FOXL2NB, FSD1L, GATA4, GBGT1, GJA3, GJC1, GNA12, GNG4, GPSM1, HELB, HIC2, HMGA2, HMOX1, HOXB13, HOXC10, HOXC8, HOXC9, HOXD13, HS3ST3A1, HS3ST3B1, HYCC1, IGF2BP1, IGF2BP2, IGF2BP3, IRGM, KSR1, LAMA1, LHX2, LIMK1, LMNB2, LMX1B, MAP4K4, MFAP2, MGAT5B, MPP1, MYO16, PAGE4, PLPPR3, QSOX2, RAB3IL1, RAPGEF1, RRBP1, SACS, SCML2, SERPINB9, SH3GL3, SLC16A1, SLC4A3, SLC7A6, SP8, STMN3, TMEM255A, TRAM2, TRIP13, TTYH3, UAP1L1, VAX2, WNT10B, WT1, YKT6, ZBTB34, ZBTB46, ZDHHC19, ZFTA, ZIC1, ZIC4

Column: CAM4-13-e70506-s001.xlsx-TableS4-Unnamed_1
Genes (93): ACAA1, ACSM6, ADIRF, ALDH4A1, ARHGEF10L, ATF7IP2, ATP8B1, BCAS1, BTBD16, BTG2, CACNA1D, CBR4, CCSER1, CHADL, COMT, CRTAC1, CYB5A, CYP4B1, CYP4F12, CYP4F22, CYP4F8, DEGS2, DENND2D, DHRS2, DNAJA4, EVPLL, FAM174B, FAM219B, FAM3B, FOXA1, FRY, GGT6, HID1, HMGCS2, HSD17B4, IFT140, JMJD7-PLA2G4B, KLHDC7A, KRTAP5-10, KRTAP5-7, KRTAP5-8, KRTAP5-9, LRFN2, MECOM, MFAP3L, MGST2, MMEL1, NADSYN1, NSUN6, ORMDL3, PACRG, PCP4L1, PICK1, PLA2G6, PLEKHH1, PLEKHH3, PLIN5, PPFIBP2, PRXL2A, RAB11A, RAB15, RAPGEFL1, RNF128, SAMD10, SEMA3F, SEMA6A, SIGLEC15, SLC14A1, SLC22A5, SLC44A3, SLC5A7, SLITRK6, SMDT1, SRCIN1, SSH3, SYTL1, TBX3, TEKT5, THEM6, TMC7, TMEM134, TRAK1, TRIOBP, TSGA10, UGT1A1, UGT2B28, VIPR1, VSIG2, WSCD2, ZBTB7C, ZNF440, ZNF552, ZNF561

Column: CAM4-13-e70506-s001.xlsx-TableS4-Unnamed_2
Genes (95): ACTB, ACTN1, ADCY7, ADGRG3, ALOX5AP, ANXA2, ARSI, C1QA, C1QB, C1R, C1orf162, C5AR1, C5AR2, CAPN2, CAVIN1, CD109, CD14, CD163, CD86, CHST11, CISD1, COLGALT1, CORO1C, CTHRC1, CXCL11, DEGS1, DPYD, EHD2, EMP3, F3, FAP, FAS, FCGR2A, FCGR3A, FKBP5, FLNA, FMO1, FPR1, GAS1, GFOD1, GNB4, GNLY, GPX8, HAVCR2, HPSE, ICAM1, IFI30, IFITM3, IGF2BP2, IGF2BP3, IL15RA, LAP3, LILRB3, MCUB, MELTF, MOB3B, MT1X, MT2A, NCF2, NEK6, NFIL3, OPTN, PDCD1LG2, PGM1, PHF19, PI3, PLAUR, PLK2, PODNL1, PRXL2C, PSMA2, RAB27A, RAB31, RGS20, RNASE6, S100A10, SERPINB1, SERPINB4, SERPINB7, SIGLEC7, SLC39A8, SPHK1, STING1, TEAD4, TGFBI, THEMIS2, TMEM45A, TNFAIP6, TPBG, TREM2, TRIM47, TTC7A, VMO1, VSIG4, WARS1

Column: CAM4-13-e70506-s001.xlsx-TableS5-Table_S5_The_marker_genes_for_different_cell_types
Genes (28): ACTA2, ACTG2, CD14, CD2, CD34, CD3D, CD3E, CDH5, CNN1, COL1A2, COL3A1, DES, EPCAM, KRT18, KRT19, LYZ, MCAM, MS4A7, MYLK, MZB1, PDGFRA, PECAM1, PTPRC, RGS5, SFN, TAGLN, TPM2, VWF
